Paper: PMC12475469
Gene lists read by software from the paper's tables and supplementary files (Rummagene). Names were converted to human gene symbols, whatever the organism studied; row order is not kept.

Column: 41598_2025_2884_MOESM1_ESM.xlsx-Epilepsy_Genes_-_DisGeNET-Unnamed_2
Genes (1140): HIP1, EHMT2, PHOX2B, GNAQ, IFNG, CSF1R, GRIN1, TRIO, MOG, ACE, GABPA, KCNQ2, ZSCAN25, PIK3CG, SNX25, KIF5A, ST3GAL3, ANXA1, SRPX2, DMBX1, SLC6A12, SLC28A1, CASP8, GLRA3, CLTC, BSN, ELFN1, CUX1, YWHAG, GNB5, BRAT1, DNMT3A, FOXG1, ABCG2, TERT, CLN8, ABCB1, CISH, PAX6, CCN3, BRD2, RPS27A, BECN1, CREB1, ASIC2, OPN1MW2, ACP1, ARSD, PCMT1, TRAPPC10, SLCO2B1, PIGQ, KNG1, TRPV4, GLI3, LGSN, NTRK1, MT-CYB, CLCN2, PITX2, ELAVL2, PPIG, JUND, GRK5, CIC, UBE3A, ST8SIA2, GABRA1, GRIN2D, CAMK2D, SLC6A8, KCNJ6, ABCC5, TIGAR, TSPO, ATP6V1B2, PLPBP, CYFIP1, GABRA4, VRK2, PTPA, GLRB, HSPB6, ERMARD, SLC12A3, REM1, GRIN2C, SCN7A, CACNG2, RPL10, LAIR1, GRM8, VAMP2, ABCB6, ARPC2, GSTM1, ME2, PTH, DNM1L, NHS, AFF2, OPRM1, COMT, SMS, SLC5A6, SLC35A3, RALBP1, DEGS1, PHLDA1, KCNK10, SMC1A, AMPD2, SV2A, MTRR, P2RX2, FAM20C, FARS2, BEST1, KEAP1, AP3M2, TRPM8, COX8A, TP73, UBQLN1, NEFL, ATP7A, BNIP3, LAMC2, TNF, AKT1, CNR1, GABRA3, CDH1, PNPLA6, CCR2, DMD, CX3CR1, ISYNA1, SEZ6, PIK3CD, PLK3, IQSEC2, CASP3, PCDHB4, TGFB1, PUM2, SHBG, TARP, ICAM1, UBTF, SCN1A, GAD1, FGFR1, SCN2A, SYNGAP1, CYBB, CELF4, CCM2, PIK3R4, PIGA, HPGDS, CPA1, AQP1, IGF1, TK2, COL18A1, S100B, RBFOX3, CMA1, KCND2, PRICKLE1, GABRD, SLC7A3, PPIA, DSCAM, CALB2, SLC8A1, ADORA2A, ABCG4, GORASP1, ZDHHC9, PIGN, CNKSR2, CUX2, GHRH, TLE5, DESI1, CFP, RORA, PLXNA1, BCL11A, PICK1, FRRS1L, CACNA1S, CHRFAM7A, VIP, NARS2, IL17A, CD34, NTNG2, BCL2, DUOX2, SYP, PARS2, ALG13, KCNK3, CNP, SOX2, SMUG1, EPHA3, NFE2L2, NPTN, PAX3, EGFR, PAFAH1B1, NPRL2, CHRM1, S100A10, PHF6, MAP6, SEC24D, SPAST, ADCYAP1, INS, PPARG, EPHX1, GRM7, TNFRSF13C, BHLHE22, CAPN5, MMP3, MEF2A, GLUL, JAG1, HDAC2, TBC1D24, ACKR4, EARS2, KCNQ5, KCND3, ILK, ANK2, ADARB1, LIFR, TRH, STAT3, DDX3X, GAP43, SLC20A2, ESR1, UCP2, PLN, KCNQ4, RHOT1, ARFGEF2, ATP6V0A2, CXCR2, LTBP3, GSK3B, ATM, QARS1, SGK1, CACNA1A, ELN, OTX1, SLC6A3, PANX2, TREM2, GTF2A1L, MDM4, MPLKIP, PTGES, SRI, TESC, NDRG4, SLC5A2, NAPB, GAD2, DRD4, SZT2, KCNH1, EFNB3, KCNH2, FOXP2, OPRL1, GRIA2, SLCO1A2, ZFYVE26, DLG3, CRIP1, EXT1, PIGM, UGT1A9, ADGRV1, CYP3A4, SCN1B, MICA, NHLRC1, TWNK, MAPK8IP3, TOP3B, TFPI, SCAF11, KRIT1, SLC8A3, DPYSL2, EPRS1, HDAC9, TSC2, MTHFD1, HOMER1, TSC1, RELA, GCG, RNASE12, SPDEF, AP3D1, TUBA1B, CYP1A1, CHRM3, LNPEP, BCL2L2, CNNM2, SPG11, BCHE, VEGFA, PRKCA, KCNH5, TBC1D9, TIMM50, SLC22A1, VARS1, HK1, NFKB1, SIK1, KCNAB1, CADPS2, DDIT3, GJB2, GABRA6, NPY, CNKSR1, MAPT, DLX2, VIM, SST, RBPJ, GABRA5, GALR1, PACS2, CNTNAP4, C9orf72, PLA2G1B, SLC27A4, MUSK, GRIK2, PTK2B, SH3GL2, PSIP1, OPRD1, PRODH, RAPGEF2, SCNN1D, CYP19A1, CYP2C9, TPO, GRM4, GEMIN2, HSPB3, RARRES2, TRPV1, TSPEAR, COL4A1, EEF2K, HCLS1, CHDH, NNMT, CTSD, MCAT, CHD7, REST, MYD88, NRXN3, CAMKK2, IL1B, MGAT1, GABBR1, NSD1, KDM5C, LRP2, CLCN1, GRIK4, ERN1, ELP4, EXOSC3, BMP4, FBLIM1, HIF1A, TSHR, LEPR, SYN2, PSEN1, AP2M1, HSP90AA1, HSPBAP1, KIF22, SHANK3, GABRB2, LAMC3, OPHN1, IL1A, GAB2, HACD1, SLC6A4, MMP2, ABAT, FASTK, ACHE, OTUD6B, HCN2, DPYSL3, BAD, HTR1A, GRIN3B, PTHLH, PHGDH, PAK3, FFAR1, FGF12, JRK, APBA2, AZGP1, MTR, MAST4, RGMA, HSP90AB1, CRISP2, PPP1CB, KCNJ10, SRF, CAT, FYN, IQCM, CCL2, SELENOW, SOX11, SHC2, UBE4A, PQBP1, SGSM3, KIF4A, JUNB, BCS1L, TXNRD1, CRAMP1, SRCIN1, SCN2B, TLR4, TRPM3, STXBP1, LPL, NDUFA13, RASGRF1, A1BG, PIGH, ARHGEF15, MARCHF1, OPN1MW, KCNQ3, FOXO4, KRT5, RAB39B, RPS19, PTOV1, APLP1, NUS1, ADGRG1, TNFSF13B, IL10, GLP1R, SLC44A3, ODC1, SOD1, FST, TGM6, KMT2A, PLAT, ADORA1, BCKDK, MAPK1, RBFOX1, GC, PRM3, CYP2B6, INO80, MST1, IDH1, AUTS2, KHSRP, CACNA1H, NPAS4, CPA6, ATP1A2, SOD2, POLG, KCNT2, ACADS, TMCO1, F2, CDYL, FOSB, NLRP3, CHRNA7, PRKCB, SLC6A9, PRNP, SYNPO, DNAH8, DCAF13, IDH2, MAGEE1, ATP6AP2, MAPK10, ACR, DLX1, MFAP1, STX1A, MLLT3, MT-CO2, HSPG2, CYP2C18, PTGS1, F9, SLC32A1, CRTC1, BBS1, SEMA7A, RMDN1, SLC1A2, COL2A1, PDYN, NR1H2, CACNA2D1, PVALB, TAP1, SSTR1, INSR, CALB1, MSC, PIGW, IL2, EPM2A, SLC17A6, IL2RB, KLK8, GABRR2, ALDH6A1, PRKCD, CACNA1E, EIF2S3, CACNA1B, SYCE1L, ARHGEF9, ASTN1, CHL1, ALDH5A1, SCN5A, STARD7, PDP1, SGCE, GLUD2, SORBS1, PPP3CA, CALHM1, MVP, RMDN2, TUBB2A, OPRK1, IER3IP1, KCNMA1, PIK3CA, AGER, MCTS1, TUBG1, P2RX4, SHMT1, GLO1, NUP98, EEF2, WAS, TMTC3, SLC7A5, CEP128, PEX5, GRIN2A, ZFHX3, DXO, SETD1B, SND1, AKT3, KDM1A, CPLX1, GRM5, KIF5C, COQ8A, DEAF1, STRADA, APP, CDKL5, GSTT1, PHOX2A, SETD2, TRPM6, SLC9A1, IL13, KCNQ1, RACK1, CHRNA2, PROS1, KCNK5, GRIA1, SCN9A, PRICKLE2, NRXN1, IL6, FOLR1, TAT, FOXD3, EPHB1, FTO, ERBB4, KCNA2, POGZ, SLC33A1, RYR2, VDR, GABRA2, VDAC1, OPN1MW3, ZACN, CNR2, TOMM40, ADRA2A, NR1I2, ALPL, GABRB3, RET, FIG4, CSNK2B, CTNNB1, CNN3, TRMT10A, PNPO, CLOCK, AQP4, BACE1, ABCC1, RGS4, ECM1, LAT, AGTR1, SLC17A7, SLC25A22, CALCA, PTCH1, NONO, ASAH1, MAGI2, NRP2, SETD1A, CYP1A2, CUL4B, L2HGDH, NLGN2, NEUROD1, PRKG2, APEX2, CYP3A5, TFCP2, CSF2, SLC4A3, SERPINB6, ARX, LAMB1, ADAM10, BCL9, P4HB, KCNV2, DNM1, CP, DAPK1, AGMO, CFLAR, CTNND2, BDKRB2, SCN3A, PDGFB, IDO1, C1QA, STON1, CAMSAP2, EIF2A, KCNAB2, STAMBP, SMOX, ACMSD, SCN3B, GRM2, ABCD1, THBS1, DHRS9, GRM3, VCP, TCF4, DAP, GREM1, DYRK1A, CHRNB2, ANKH, DHCR24, TPP1, ARHGEF2, ZDHHC8, DIAPH1, ANKRD11, ALG6, LEPROT, SHROOM4, SLC18A3, DRD2, PARP1, ESR2, NTF3, CRIP2, SNAP25, ABCC9, CAP1, APOBEC1, AIFM1, SIRT1, RAN, CNTN6, CSNK1E, PCDH10, LMNA, DPP4, RELN, GAPDH, ARSA, ADA, ABCC2, SLC16A1, PTPN4, SPZ1, MT-CO1, TLE4, TAS2R38, DCX, WNK1, ITGA5, PLA2G6, MED1, KL, PACS1, DGKE, PTPN23, PLA2G4A, KCNC1, IL4, NIPA2, POU2F1, MBD5, CACNA1C, ZEB2, EPHB2, GLRA1, FABP7, ZNF804A, MTOR, CLCN4, SCARB2, ZWINT, SATB2, ADRA2B, ATP1A3, ABCG1, MARCHF6, LMAN2L, FOXRED1, SYNM, NT5E, SIGLEC7, NSF, COL1A1, SLC35F1, TNK2, ACTG1, KANSL1, ARFGEF1, KCNH7, SLC6A1, TGIF1, PTPRD, DPM2, AQP6, PMPCA, SPTAN1, PCP4, BCO2, PLCG1, SYN1, TAC1, BRD4, APOE, NOS3, PIGT, NR4A2, NR3C1, P2RX7, BRAF, HSPA4, RAI1, MMP9, UQCC2, GRIA4, F2R, ADRA1D, GJA1, SUCLA2, SLC45A1, SPARCL1, WDR37, NKX6-2, CDK1, HNRNPU, NES, FGFR3, SLC7A11, TARS2, SLC12A5, PANX1, ZFYVE9, HAX1, TLR7, UGT1A4, MTHFR, SLC35A2, SCN4A, NRAS, CD68, WDR45, ATP6V1A, PIK3CB, RBFOX2, TRAF1, NIPA1, KCNK2, SYBU, RECK, CDK5, ARID1B, FN1, MICAL1, PDHA1, PTEN, NPY2R, SLC52A2, FTSJ1, PDXP, C12orf57, RNASET2, TH, OR2AG1, TLR3, ALOX15, MEF2C, SLC4A10, ACTB, CYP2C19, PAM, TBL1XR1, PDPK1, GSTM2, SLA2, CDX2, NKX2-1, DAG1, AGTR2, DNAJC6, SLC16A7, CHI3L1, LPA, PRL, TNFSF11, GABARAP, IDS, MT-ND6, ATRX, MOK, JUN, LGI1, SIRT3, UGT1A3, FLNA, IGFALS, PCDH12, TUBA3E, CXCL1, MIF, GDNF, TCF3, DBH, SLC18A2, TRPM2, PLAU, MARS1, SLC6A13, BDKRB1, TSEN15, BBS4, NPRL3, NAPA, GOPC, SLC12A1, UCHL1, CREBBP, GRIK1, PHEX, TBCK, P2RY12, SNCA, DEPDC5, UBC, TNFRSF1B, FGF13, DUOX1, OLFML3, SYNJ1, CYP2D6, SC5D, EMC1, PURA, DECR1, TUBA1A, HECW2, TCOF1, CLC, NRG1, STX1B, HES1, ADK, SP1, NTRK2, RTCA, LGI2, SUCO, VDAC2, ALDH7A1, ACSM3, TSPAN31, CNTN2, CHD2, CD36, GFER, UGT2B7, NGFR, UGT2B15, GABRG2, WWOX, SAMD12, GJD2, KCNJ11, UROD, STON1-GTF2A1L, CHMP1B, TP53, POMC, SOS1, VARS2, GPHN, LETM1, KCNT1, HCN1, TANC2, CACNA1D, CLU, SLC13A5, CHRNA4, TMEM25, KRAS, CERT1, WNK3, KCNIP3, NF2, NANS, GRM1, SLC12A6, HDAC4, PCDH7, GAL, ENO2, RMDN3, PLCB1, AMT, AKR1C3, ABHD6, SV2B, APRT, CACNA1G, PRSS55, MCF2L, NPFF, SLC12A2, NEXMIF, LEP, ATF3, EGR3, TACR1, IRF2BPL, BAG6, CHRM2, ADAM23, NEDD4L, NGF, ASCL1, SLC9A9, WDR73, SLC6A11, CSTB, RARS2, RORB, HLA-B, COTL1, COL4A5, PRDX5, TNFSF14, HCAR1, TMX1, FOSL2, REN, DLG4, CD38, IL1RN, HLA-A, KCNB1, FOXP1, CCDC6, CACHD1, KCNK9, CASP9, PTGS2, LGI4, FMR1, RUNX2, CACNB4, KRT10, UGT8, NTNG1, ADIPOQ, CLCN7, LIAS, PPARA, MSH3, EEF1A2, VCAM1, PLP1, ZDHHC24, CACNA2D2, ADAM22, EGR1, AFM, CREBZF, MT-CO3, MAPK8, GPX1, SLC1A1, GLUD1, ALB, CPT1A, FOS, MATN4, PCDH19, KLHL1, HSPB2, KCNA1, SMG6, KMT2E, GRIA3, ATL1, CNTNAP2, OGA, NHERF2, TUBB3, GNAO1, ABCA2, SORCS2, ELMO1, HMGB1, AR, EFHC1, SLC2A1, SLC2A4RG, PRRT2, SYT2, HNF4A, CAPRIN1, UGT1A6, HCRT, TRPC5, SV2C, HSPB1, MECP2, CRP, GLRA2, BDNF, EPO, SLC1A3, SYT1, NUFIP2, CAMK4, MPO, PDLIM7, CAPN1, RHOBTB2, TRIB3, SCN8A, ABR, GFAP, HCN4, HTR2A, LRFN4, ABCA1, GRIN2B, WASL, PARK7, KMT2D, SLC35G1, ASXL3, SLC25A21, KCTD7

Column: 41598_2025_2884_MOESM1_ESM.xlsx-CBZ_Targets_-_STP-Unnamed_3
Genes (93): GRM4, CA9, CYP19A1, ADRA1B, DNMT3A, SLC8B1, PTGS1, TBXAS1, PRSS1, MST1R, HTR2C, HDAC3, CYP11B2, KCNN4, CSF1R, CTSS, CYP11B1, RPS6KB1, MAPK14, CNR2, PLAUR, MAOA, BCHE, GRM2, CYP17A1, FADS1, CA12, ADORA1, PRKDC, SLC6A3, SLC6A4, USP10, GALR3, GRM1, MCHR1, ADRA1A, EPHX1, MET, ADORA2B, P2RX4, QPCT, P2RX1, EPHX2, JAK2, PTGS2, HTT, CA5A, CA2, ADRA1D, ALOX5, MAPK9, HMOX1, C1R, PDE10A, ADORA2A, LCK, HTR2A, STAT3, PIM1, TNKS2, TAAR1, TNKS, HDAC2, HSD11B1, JAK3, AR, MAPK10, USP13, CREBBP, PABPC1, EPHB3, ADRA2C, CTSB, ACHE, ADRA2A, TLR8, GRM5, PIP4K2C, CDK1, PDE7A, GSK3B, EGFR, AURKA, P2RY1, CTSC, ADORA3, XPO1, JAK1, P2RX3, TRPM8, P2RX7, TSPO, PDE2A

Column: 41598_2025_2884_MOESM1_ESM.xlsx-VPA_Targets_-_STP-Unnamed_3
Genes (96): CACNA2D1, CA2, PTGER2, CCR2, PTGES, POLB, FABP2, G6PD, GABBR1, PPARA, FDFT1, CES1, FFAR1, CPA3, FABP4, KDM2A, PTGDR2, NR1I3, SRD5A2, GRIK1, HSD11B2, NPC1L1, CHRNA7, VDR, FABP3, GPBAR1, F2, SERPINA6, UGT2B7, EGLN1, CSNK2A1, CA4, SLC6A12, EDNRA, SLC1A1, LTA4H, PEPD, FABP5, GRIA1, ACHE, PTGS2, CA1, ADORA3, SRD5A1, HMGCR, KDM4C, CTSB, CDC45, PTPN1, AKR1C1, GRM4, HSD11B1, CYP19A1, PPARD, GRIK5, CDC25B, PTGDR, CXCL8, SLC22A6, AKR1B1, HAO1, NR4A1, PTPRG, PLG, AKR1C3, CDC25A, SLC22A12, CA12, HSPA1A, MIF, SHBG, HDAC3, KDM5C, PTGFR, EGLN3, CES2, REN, NR1H4, AKR1B10, HSD17B3, GSTK1, PTGER3, CPT1A, PHF8, CSNK2A2, DAO, TRPM8, AR, TBXAS1, GRM3, FAAH, ACLY, PTPRC, KMO, GRM5, TERT

Column: 41598_2025_2884_MOESM1_ESM.xlsx-PPI_Network_Ranking-_CBZ-Unnamed_1
Genes (48): ADORA1, CSF1R, CDK1, ADAM10, NR1I2, NFKB1, CTSD, CNR2, PIK3CD, EPHX1, DNMT3A, PTGS1, PTGS2, CACNA1B, CAMKK2, MDM4, MIF, FYN, AR, STAT3, CYP3A4, GRM2, CAPN1, SLC6A3, LMNA, GRM5, P2RX7, GSK3B, HTR2A, KDM1A, BCHE, HDAC2, CDK5, CREBBP, CYP19A1, EGFR, SLC2A1, GRK5, ACHE, ADORA2A, NFE2L2, P2RX4, MAPK1, SLC6A4, TRPM8, DRD2, CSNK2B, GRM4

Column: 41598_2025_2884_MOESM1_ESM.xlsx-PPI_Network_Ranking-_VPA-Unnamed_1
Genes (50): F2, AR, GRIA1, ICAM1, NFE2L2, NR1I2, SLC2A1, PPARA, MMP3, CNR2, CNR1, CACNA1H, CCR2, CYP3A4, NFKB1, GRIN1, PTGES, MTOR, SHBG, CHRNA7, P2RX7, PIK3CD, MAPK1, P2RY12, ABCC1, CDK1, GABRB2, AKR1C3, GRM5, CDK5, UGT2B7, CPT1A, SLC1A1, GRM4, PTGS2, CTSD, PIK3CB, CYP19A1, ACHE, TERT, CSNK2B, CACNA2D1, TRPM8, PTGS1, MIF, HSP90AB1, REN, ADAM10, GABBR1, TLR4

Column: 41598_2025_2884_MOESM2_ESM.pdf-2-Protein
Genes (10): DRD2, GRM2, AR, GSK3B, GRM5, STAT3, ADORA2A, PTGS2, EGFR, CYP3A4

Column: 41598_2025_2884_MOESM2_ESM.pdf-3-Protein
Genes (10): EGFR, STAT3, CDK1, HDAC2, AR, PTGS2, NFKB1, DRD2, NFE2L2, GSK3B

Column: 41598_2025_2884_MOESM2_ESM.pdf-4-Protein
Genes (10): CDK5, NFE2L2, PTGS2, MTOR, TLR4, F2, CYP3A4, GRIN1, CNR1, GRIA1

Column: 41598_2025_2884_MOESM2_ESM.pdf-5-Protein
Genes (10): NFKB1, NFE2L2, TLR4, CYP3A4, HSP90AB1, AR, PPARA, ICAM1, MTOR, PTGS2
